Source: Rummagene, which extracts columns of genes from supplementary tables. Genes are given as human symbols even where the study used another organism, and not in the table's order.

Genes (11): FOXO3, FOXF1, FOXA1, TWIST1, FOXC2, FOXQ1, FOXA2, FOXD3, SOX9, KLF8, HMGA2
Column: v1.xml-Table_1-Transcriptionfactor

Paper: PMC4240281
